Paper: PMC12747327
Source: Rummagene, which extracts columns of genes from supplementary tables. Genes are given as human symbols even where the study used another organism, and not in the table's order.

Column: pone.0339863.s001.xlsx-OMIM_GDM-Unnamed_5
Genes (182): EIF2B3 ACMSD YBX1 PARP1 E2F2 DCAF17 SELE KPRP NCSTN HSD11B1 NEB EIF2AK3 CFHR1 CD1D CHRNA1 STARD7 ACBD6 ERO1B TTC7A NPPA REG1A SLC2A1 MSTN DDOST MIA3 NAT8 MFN2 GCG CHRND CYP4A11 INSIG2 HK2 LEPR CHI3L1 GLUL GAD1 ARV1 APCS DGKD GPR161 TAL1 UGT1A1 PLEKHH2 DPP4 RC3H1 PEA15 ACADM GCKR SGIP1 SELP MPZ CELA3B ALK ATP1B1 SLC5A6 CD34 IRS1 SOX13 MGAT4A DPYSL5 DLX2 GNB1 LEPROT TPO IL6R CD8A TRIT1 CPT2 TP73 CTRC ANGPTL3 TNFRSF8 HJV PTPN22 LMNA SLC40A1 MTOR KHK TET3 CLCNKA AGT ANKRD23 AVPR1B ILDR2 CASP10 PROC MGST3 ALMS1 FSHR IL1A ATF6 CAPN10 CPS1 PRDM16 STAT1 RESP18 MASP2 DGUOK F5 PAPPA2 COQ8A ECE1 SLC16A1 CELA2A MSH6 PTPRC POMC USF1 FMO1 NR0B2 ZEB2 PTPRN CTLA4 CCDC28B BCS1L DNMT3A TBR1 SLC19A2 PDIA6 DYNC2LI1 CRP SDC3 SELENON LCK UCN CRTC2 IRF2BP2 ST3GAL5 NR4A2 ALX3 BGLAP ZMPSTE24 CFHR3 TMEM37 B3GALT6 HMCN1 GGCX NPHP1 THADA IFIH1 CMKLR2 GPD2 ADIPOR1 HADHA LPIN1 VANGL1 NEUROD1 SHC1 STAMBP PBX1 GLI2 IL1B KLF11 GPR35 PPP1R15B APOB RGS5 ACADL CFLAR G6PC2 IL10 SLC11A1 ERRFI1 CXCR4 RNPEPL1 PPP3R1 CD244 SFTPB MRPL44 SIX3 NOTCH2 KCNH1 IL1RN GJA4 MTHFR CHRNG CREB1 KDM1A STK17B ZFP69 NLRP3 ADCY3
